Paper: PMC5297636
Source: Rummagene, which extracts columns of genes from supplementary tables. Genes are given as human symbols even where the study used another organism, and not in the table's order.

Column: ijms-18-00001.nxml--mRNA
Caption: [22]. All samples were run in duplicate. Primers and their sequences are listed in **Table 1**  Primer informationPRF-1GZMAGZMBFasLCCL2CCL3CCL4CCL5GAPDH
Genes (8): CCL2, CCL3, CCL4, CCL5, GAPDH, GZMA, GZMB, ZNF395
